Paper: PMC7104349
Gene lists read by software from the paper's tables and supplementary files (Rummagene). Names were converted to human gene symbols, whatever the organism studied; row order is not kept.

Column: 41418_2019_407_MOESM3_ESM.xlsx-MSMS-results-CAMA1_txt-Supplemental_Table_2_List_of_differentially_secreted_proteins_upon_silencing_the_PML_protein_in_CAMA1_cells
Caption: cells did not exhibit neither the reduction in MYC expression nor the induction of p**2**  Suppl Table 2
Genes (208): AARS1 ACAT2 ACLY ACTB ACTG1 ADGRG6 ADH5 AGRN AGT AHCY AKR1B1 ANXA2 ATIC ATP5F1B ATP6AP1 AZGP1 BTD C1QBP CALU CAND1 CAP1 CCT3 CCT7 CCT8 CD109 CD9 CDSN CHL1 CLEC11A CLIC4 CLSTN3 CLTC CLU CNDP1 COL3A1 COL4A2 CPE CPOX CPVL CSE1L CTSA CTSB CTSC CTSD CTSL CYRIB DCPS DENR DLST DPYSL2 ECM1 EEA1 EEF1G EIF3A EIF3C EIF3D EIF3I EIF3L EIF6 ENPP2 ESD FSCN1 G3BP1 GANAB GBA1 GBE1 GDF15 GLUD1 GM2A GNPDA1 GNPTG GOLM1 GPNMB GSTO1 H1-2 H1-4 H1-5 H2AC1 H2AZ1 H2BC13 H3-3A H4C1 HDAC2 HEXA HEXB HMCN1 HMGA1 HMGB2 HNRNPD HNRNPL HNRNPR HRNR HSPA9 HSPD1 HSPG2 IDH1 IGF1 IGF2R IGFBP4 IGSF3 IGSF8 ILF2 IPO5 IPO7 IQGAP1 KLK6 KRT14 KRT16 KRT6C LAMA5 LAMB2 LGMN LMAN2 LMNB2 LTBP1 MACROH2A1 MAN2B1 MCAM MEGF10 MELTF MYH9 NANS NCAM2 NOLC1 NPEPPS NQO1 NRDC NUCB1 NUCKS1 NUDC NUMA1 OTUB1 PA2G4 PACSIN2 PAICS PAM PARP1 PCNA PCSK1N PFAS PGM1 PLEC PLOD1 PLOD3 PMEL PPM1G PPP2R1A PPP4R2 PPT1 PRMT1 PROS1 PRPF19 PSAP PSAT1 PTMA PTPRF PTPRJ PYGB QSOX1 RACK1 RAN RCC2 RCN1 RPS19 RPS3A SAE1 SCG3 SCIN SDF4 SEMA3C SHMT1 SORT1 SPINT1 SPP1 SRSF1 SSRP1 SUMF2 SYNCRIP TARS1 TCP1 THBS1 THBS2 THRAP3 TIMP1 TLN1 TNC TNFRSF19 TOP1 TPP2 TPR TSN TSNAX TXNRD1 UBA1 UBA2 UBE2I UCHL3 VAT1 VCL VGF VIM XPNPEP1 XRCC5 XRCC6 YWHAH YWHAQ ZC3H18 ZRANB2

Column: 41418_2019_407_MOESM2_ESM.xlsx-MSMS-results-MDA-MB-231_txt-Supplemental_Table_1_List_of_differentially_secreted_proteins_upon_silencing_the_PML_protein_in_MDA-MB-231_cells
Caption: a distinct secretome, without signs of a canonical SASP (senescence-associated secretory phenotype) (Supplementary Fig. **1**)  Suppl Table 1
Genes (102): ACBD3 ACTB ACTG1 AHNAK AKR1C1 ALDH9A1 AP1G1 ASPH BMP1 BMP4 BSG BTF3 CANX CD81 CFH CLSTN3 CNN2 COL4A2 COL5A1 CPD CPE CST4 CTSC DSG2 ECHS1 EFEMP1 ENPP1 EPHA2 EPS8L2 F3 FAT1 FBN1 FLNB FRAS1 GALC GAS6 GGH GSN H1-2 H2AC18 HRNR HSP90AA1 HSP90B1 HSPA5 HSPG2 HYOU1 IGFBP1 IL6 ITGA3 ITGB1 JAG1 KRT1 KRT13 KRT16 KRT19 KRT2 KRT4 KRT6A KRT6C KRT7 KRT8 KRT9 L1CAM LFNG LOXL4 LTBP3 LTBP4 LUM MAN2A1 MATN2 MMP1 MMP14 MXRA8 MYH9 NAMPT NEU1 PDIA4 PIK3IP1 PROS1 PSMD3 PYGL SAA1 SDC4 SDCBP SEC23A SEMA3B SEMA3C SEMA7A SERPINE2 SF3B3 SLC3A2 SORT1 SPARC SQSTM1 SUMF2 THBS1 TIMP3 TLN1 TNFRSF21 TUBA1C UBE2K VASN
